Gene lists read by software from the paper's tables and supplementary files (Rummagene). Names were converted to human gene symbols, whatever the organism studied; row order is not kept.

Genes (16): PPP1R15A TTC3 MYC TRIB3 GADD45A CHAC1 DDIT3 IFIT1 KLHL21 CDKN1A KLHL28 DUSP1 E2F2 ISG15 DDIT4 WSB1
Column: oncotarget-13-28228.nxml--GO_Process_upregulated
Caption: ISG15, IFIT1, IRF9 and SP110, which are interferon response genes associated with JAK/STAT signaling (**Table 1C**)  GO functions for BCR-FGFR1 associated proteomeIRF9ProteinsCDKN1AATF3CBL

Paper: PMC9093983
